Gene lists read by software from the paper's tables and supplementary files (Rummagene). Names were converted to human gene symbols, whatever the organism studied; row order is not kept.

Genes (5): MCM10, MELK, TOP2A, GAPDH, CDK4
Column: 13046_2022_2257_MOESM1_ESM.docx-1-Target_gene
Caption: depletion were validated by RT-qPCR. Targeted sequences for each gene are listed in Table **S1**  Additional file 1: Figure S1. MPT0B291 commonly alters two lncRNAs (LINC00461 and LINC01559) in stem-like and TMZ-resistant U87MG cells. Volcano plots show overlapping lncRNAs between two microarray data (MS1040791 and MS1060987). Relative expression level (log2) to control (DMSO) of each lncRNA is shown in the x-axis. y-axis indicates SNR (signal-to-noise ratio) value (log2) of each lncRNA. Genes with significant upregulation (red) and downregulation (green) in both microarray datasets are highlighted. Figure S2. MPT0B291 decreases Ki-67 expression in vivo. (A) IHC detected the protein expressions of proliferation (Ki-67) and apoptosis (cleaved caspase-3) marker. Serial sections of control and MPT0B291-treated xenografts were hybridized with either an antibody against Ki-67 (upper two panels) or cleaved caspases-3 (lower two panels), and cell nuclei were stained with hematoxylin. Scale bars indicate 20 μm and 200 μm. Mean intensity of Ki-67 and cleaved caspases-3 staining in the cells of control and MPT0B291-treated xenografts were semi-quantitative determined. Unpaired Student’s t-test. Figure S3. Interaction between HDAC6 and RNA-binding proteins (CNOT6 and FUS). (A) Flag-tagged CNOT6-expressed U87MG cells were treated with 10 μM MPT0B291, 10 μM Trichostatin A (TSA), or DMSO for 2 h. Flag-CNOT6 protein was immunoprecipitated and the precipitated samples were then analyzed by immunoblotting analysis with antibodies of HDAC6 or Flag-M2. (B) Enrichment of HuR from the lysate by desthiobiotin-labeled androgen receptor (AR) 3′-UTR validates the efficiency of RNA-protein pull-down assay (left panel). Protein lystaes from TMZ-resistant Pt#3 cells were also used for the RNA-protein pull-down assay with desthiobiotin-labeled LINC00461, and both poly(A)-binding protein (PABP) and HuR were slightly detected in the pull-down sample, but desthiobiotin-labeled LINC00461 did not bind HDAC6 directly. (L = lysate; FT1 = flow-through in first wash; FT2 = flow-through in second wash; E = eluate). (C) Quantification of CNOT6 and FUS protein expression from the parental and TMZ-resistant Pt#3 cells either treated with MPT0B291 or si-HDAC6. Unpaired Student’s t-test. The results are shown as mean ± SEM for triplicate samples in each group. Figure S4. Cell division-related genes show poor prognostic implications in high-grade glioma patients. (A) Kaplan–Meier curves compare the survival outcomes in high-grade glioma patients with high (red) and low (green) expressions of cell division-related genes. All survival curves were obtained from PROGgeneV2. Log-rank test. Figure S5. Functional analysis of the conserved markers in cluster 5 from scRNA-seq data reveals gene classes associated with cell division and survival. Core analysis using IPA revealed the top ten molecular and cellular functions of highly conserved marker genes in cluster 5 of patient-derived GBM cells. Log [...]

Genes (134): LMNB1, DTL, SYNE2, FAM111A, KIF23, H3C4, HMGB3, PBK, MPPED2, PCNA, BRCA1, FRS2, KIF22, DTYMK, BMP7, NUSAP1, H2AC11, CKAP2L, PIK3R3, BIRC5, CDK1, EZH2, H2AC16, B4GALNT1, CENPE, SGO2, HIRIP3, MND1, CNTLN, EGFR, CDKN2C, NDC80, HDGFL3, VRK1, BARD1, DHFR, CCNB2, SMC4, KIF11, RACGAP1, CLSPN, YEATS4, GTSE1, GNG4, TOP2A, HMMR, CDCA3, CHEK1, CENPU, KIF14, CCNB1, NUF2, C21orf58, PCLAF, SEZ6, MAD2L1, KIFC1, H3C2, MIS18BP1, H2AC14, USP1, MKI67, NCAPG, ORC6, CENPH, KNL1, ASRGL1, ECT2, DBF4, FBXO5, DIAPH3, H1-5, RFC3, CCNA2, H1-4, UBE2T, KIF2C, RRM1, MXD3, CENPK, PTTG1, CENPM, SGO1, ASPM, BRCA2, UBE2C, KIF15, NSD2, CKAP2, HELLS, TMPO, KIF4A, CDKN2A, FANCI, PIMREG, ESCO2, H2AX, TYMS, H1-3, ANP32E, TPX2, IGFBP2, H3C8, FOXM1, GMNN, CENPF, MELK, BUB1B, SMC2, MCM7, GGH, CDKN3, CKS1B, PRC1, HMGB2, ATAD2, H2BC9, DRAXIN, MYBL2, RAD51AP1, NCAPG2, HJURP, PEG10, CKS2, ATAD5, SAE1, MFAP4, RRM2, NCAPD3, TACC3, DLGAP5, AURKB, CCDC34, SPC25
Column: 13046_2022_2257_MOESM1_ESM.docx-4-Gene_ID

Paper: PMC8809020
